Source: Rummagene, which extracts columns of genes from supplementary tables. Genes are given as human symbols even where the study used another organism, and not in the table's order.

Genes (10): MMP9, EGF, PLAU, SERPINE1, MMP1, ALB, TIMP1, PLAUR, EGFR, FN1
Column: ol-18-06-6741.nxml--Name
Caption: and C. Coincidentally, Module 1 was composed of the 10 hub genes previously selected (**Table II**)  Hub genes with high degree of connectivityFN1ALBMMP1TIMP1MMP9SERPINE1PLAURPLAUEGFEGFR

Paper: PMC6876339
